Paper: PMC10661765
Source: Rummagene, which extracts columns of genes from supplementary tables. Genes are given as human symbols even where the study used another organism, and not in the table's order.

Column: 12015_2023_Article_10628.nxml--Primers_designed_for_the_Real-time_PCR_analysis_of_several_inflammatory_and_anti-inflammatory_genes_and_the_respective_amplicon_sizes_of_the_PCR_products
Caption: Primers were designed using the PRIMER BLAST (https://www.ncbi.nlm.nih.gov/tools/primer-blast/) for the following genes: MMP8, MMP9, MMP1**3**  Primers designed for the Real-time PCR analysis of several inflammatory and anti-inflammatory-related genes and the respective amplicon sizes of the PCR productsGene symbolMMP8MMP9MMP13IL6IL10MCP-1ACTβGAPDH
Genes (7): CCL2 GAPDH IL10 IL6 MMP13 MMP8 MMP9
